Paper: PMC10929807
Source: Rummagene, which extracts columns of genes from supplementary tables. Genes are given as human symbols even where the study used another organism, and not in the table's order.

Column: aging-16-205538-s003.xlsx-Sheet1-Supplementary_Table_2_Differentially_expressed_genes_between_transcriptome_obtained_from_scRNA-seq
Genes (284): A2M, ABLIM1, ACTA2, ACTB, ACTN1, ACTN4, ADAMTS1, ADAMTS9, ADGRL4, ADIRF, AFF1, AHNAK, AKT3, AMZ2, ANKRD7, ANKRD9, ANO2, AOPEP, APBB2, APH1B, ARHGAP10, ARID1B, ARL15, ASAP1, B2M, BMPR2, BSCL2, BUD31, C11orf96, C22orf23, C5orf58, C7, CALD1, CATSPERZ, CAV1, CCL14, CCN2, CD74, CD81, CDKN3, CEBPD, CENPU, CFAP90, CFD, CIMIP4, CIMIP6, CKS2, CLDN5, CMTM2, COL4A1, COL4A2, COX7B2, COXFA4L3, CRIM1, DKKL1, DLG2, DMD, DNAJB1, DOCK4, DOCK9, DPCD, DPYD, DRG1, DUSP1, DYNLT1, ELMO1, EPAS1, EPS8, EXOC6, FAM229B, FBXL7, FCHSD2, FKBP5, FLI1, FLNA, FMR1NB, FNDC3B, FOS, FRYL, GABARAP, GK2, GNAQ, GPHN, GPX3, GSN, GSTM3, GTF2A2, GYG1, H2AJ, HLA-A, HLA-B, HLA-C, HLA-DRB1, HLA-E, HMGB4, HMGN2, ID1, ID3, IFITM2, IFITM3, IFT22, IGFBP4, IGFBP5, IGFBP6, IGFBP7, IMMP2L, INSL3, INSR, ITGA1, ITGB1, IZUMO4, JPT1, JUN, JUND, KALRN, KLF12, KLF2, KLHDC9, KMT2C, KRABD1, LAMA2, LDB2, LDHC, LMOD1, LPP, LRMDA, LRTM3, LSM4, LTBP1, LY6K, MACF1, MAEL, MAGI2, MAPT, MBNL1, MCAM, MCTP1, MEA1, MECOM, MED13L, MEF2C, MFGE8, MGP, MKLN1, MRPL47, MRPL51, MRPS15, MRTFB, MT-ATP6, MT-CO1, MT-CO3, MT-CYB, MT-ND5, MT1E, MT1X, MT2A, MTCH2, MYCBP2, MYH11, MYH9, MYL9, MYRIP, NCOA1, NDUFA8, NDUFAF3, NDUFB9, NFIA, NFIB, NME5, NR2F2, NRP1, OAZ3, OBSL1, PALMD, PDCD5, PDK4, PDLIM5, PDXK, PDZRN4, PECAM1, PENK, PICALM, PIERCE1, PIK3R3, PITPNC1, PKP4, PLCB4, PLSCR4, PPP1R7, PPP3CA, PPP3R2, PREX2, PRKG1, PRPH, PRSS23, PSMB7, PSMG1, PSMG2, PTEN, PTPRG, PTPRK, PTPRM, QKI, RAN, RBMS3, RBPMS, RCAN2, RGS5, RNF114, ROCK2, ROPN1, ROPN1B, ROPN1L, RPL13A, RPL15, RPL17, RPL26L1, RPL27A, RPL31, RPL39L, RPL7, RPS17, RPS26, RPS6, RTRAF, S100A6, SAP18, SASH1, SCCPDH, SIVA1, SORBS1, SOX18, SPARCL1, SPATA4, SPATS1, SPCS1, SPINK2, SPTBN1, SRGN, SSBP2, ST6GALNAC3, STOM, SVIL, SWI5, SYNE1, SYNE2, SYNPO2, TACC1, TAGLN, TBPL1, TCF12, TCF4, TCP10L, TEX30, TFPI, TGFBR2, TGFBR3, TIMP1, TIMP3, TMCO2, TMIGD3, TMTC1, TNS1, TPM1, TPM2, TPM4, TRAPPC2L, TSACC, TSHZ2, TUBA3C, TXNIP, UBB, UBL4B, UTRN, VIM, VWF, WWTR1, YBEY, YBX3, ZBTB16, ZEB1, ZFP36L1, ZMYND10, ZPBP
